Paper: PMC10897415
Source: Rummagene, which extracts columns of genes from supplementary tables. Genes are given as human symbols even where the study used another organism, and not in the table's order.

Column: 44319_2023_12_MOESM3_ESM.xlsx-Sheet1-Unnamed_1
Genes (702): AARS2 ABCB7 ABHD10 ABT1 ACAA2 ACACA ACAD9 ACADM ACAT1 ACO2 ACOT2 ACOT9 ACSF3 ACTB ADAR ADO AFG3L2 AGK AHNAK AIFM1 AKAP1 AKAP8 ALAS1 ALB ALDH18A1 ALDH1B1 ALDH1L2 ALDH2 ALDH5A1 ALDH6A1 ALDOA ALDOC ALKBH7 ALOX12B ALYREF AMOT ANK2 AP1B1 AP2A1 AP2M1 ARG1 ARG2 ARID5B ARL2 ARL6IP5 ASCC3 ATAD3A ATAD3B ATP1A1 ATP2A2 ATP5F1A ATP5F1B ATP5F1C ATPAF1 ATPAF2 BCAS2 BCKDHA BCKDK BCLAF1 BCS1L BLMH BMS1 BOLA2 BOLA3 BOP1 BRIX1 BSG C1QBP C1orf35 CACTIN CAD CALB2 CALU CAPZA1 CARS2 CASP14 CBR4 CCDC47 CCDC51 CCT3 CCT4 CDC45 CDC5L CDIPT CDK5RAP1 CEBPZ CFAP46 CHLSN CKAP4 CKMT1A CLPX CMAS CNIH4 CNP COP1 COPB2 COQ8A COQ8B CORO1C COX15 COX4I1 COX5B COXFA4 CPOX CPS1 CPSF6 CPVL CRAT CS CSNK2A1 CSTA CTPS1 CTTN CUL2 CUTA CYC1 D2HGDH DAP3 DARS1 DARS2 DBT DCD DCXR DDB1 DDX1 DDX17 DDX18 DDX21 DDX24 DDX39B DDX3X DDX41 DDX47 DDX5 DDX50 DDX51 DDX52 DDX54 DDX55 DECR1 DGUOK DHCR7 DHTKD1 DHX15 DHX30 DHX36 DHX37 DHX9 DKC1 DLAT DLD DLG1 DLST DNAH6 DNAJA1 DNAJA3 DNAJC9 DNLZ DSC1 DSG1 DSP EARS2 EBNA1BP2 ECH1 ECHDC1 ECHS1 ECI1 EEF2 ELAC2 ELOB ELOC EMD EPRS1 ERAL1 ERCC2 ERH EXOSC5 EXOSC7 FAHD2B FAM120A FANCI FAR1 FARP1 FARSA FASTKD5 FBL FBN2 FBXO21 FH FKBP8 FLAD1 FLG2 FMC1 FMNL2 FPGS FTSJ3 FXR1 FXR2 G3BP2 GAPDH GCDH GCN1 GFM1 GFM2 GLDC GLRX5 GLS GLT8D1 GLUD1 GNL2 GNL3 GOT2 GPC4 GPX1 GPX4 GRAMD4 GRHPR GRPEL1 GRPEL2 GRSF1 GSDMA GSR GSS GTF2I GTF3C1 GTF3C3 GTF3C5 GTPBP4 GTPBP6 GUCD1 GUF1 H1-10 H2AZ1 HACD3 HADH HADHA HADHB HAGH HAL HAX1 HBA1 HBD HDAC2 HDHD5 HINT2 HM13 HNRNPC HNRNPD HNRNPF HNRNPH2 HNRNPH3 HNRNPK HNRNPL HNRNPM HNRNPR HNRNPU HP1BP3 HPRT1 HRNR HS2ST1 HSD17B10 HSD17B12 HSD17B4 HSDL2 HSP90B1 HSPE1 IARS1 IARS2 IBA57 ICMT IDH2 IDH3A IGF2BP1 ILF2 ILF3 IQGAP1 IRS4 ISCA1 ISCU ISOC2 IVD JUP KARS1 KCNS1 KIF13B KRI1 KRR1 KYAT3 LAP3 LARP7 LARS2 LAS1L LATS1 LBR LETM1 LOC102724023 LONP1 LRPPRC LSM4 LTV1 LUC7L LUC7L2 LYRM7 MACROD1 MAP4 MAP7D1 MAPRE1 MATR3 MCAT MCCC1 MCCC2 MCM7 MDH2 ME2 METAP1D MGME1 MICU2 MIEF1 MIPEP MLF2 MLYCD MMAB MMUT MOV10 MPST MRM1 MRM3 MRTO4 MSRB2 MT-CO2 MTDH MTERF4 MTHFD1L MTHFD2 MTPAP MTR MTREX MYBBP1A MYH10 MYH11 MYL6 MYO1B NADK2 NAP1L1 NAT10 NDUFA2 NDUFA5 NDUFA6 NDUFAF3 NDUFAF5 NDUFAF7 NDUFS1 NDUFS2 NDUFS3 NDUFS6 NDUFS7 NDUFV2 NFU1 NFXL1 NHP2 NIFK NINL NIPSNAP1 NIPSNAP2 NIPSNAP3A NME1 NME2 NME3 NME5 NNT NOA1 NOL10 NOLC1 NOP14 NOP2 NOP56 NOP58 NPM1 NSA2 NSUN4 NT5DC2 NT5DC3 NTPCR NUBPL NUCLEOLIN NUDT19 NUDT21 NUP155 NUP93 OAT OGDH OXSM PABPC1 PARP1 PARS2 PC PCCA PCCB PCK2 PCMT1 PCNA PCNP PDCD11 PDE12 PDHA1 PDHB PDHX PDK1 PDK2 PDK3 PDPR PDSS1 PDSS2 PGAM5 PHB2 PHF6 PHGDH PHYH PITRM1 PIWIL2 PKM PLCXD2 PLPP6 PMPCA PMPCB PNPT1 POLDIP2 POLG POLR1C POLRMT POP1 POTEI PPA2 PPAN PPIF PPM1F PPOX PPP1CC PPP2R2A PPTC7 PRDM16 PRDX1 PRDX2 PRDX3 PRDX4 PRDX5 PRDX6 PREPL PRKDC PRPF19 PRPF4 PRPF40A PRPF8 PRRC2A PRSS3 PTBP1 PTCD3 PUF60 PUS1 PWP1 PYCR1 PYCR2 QPCTL QRSL1 QTRT2 RAB12 RACK1 RALY RAN RARS2 RBBP4 RBFOX1 RBM15 RBM28 RBM34 RBM39 RBMX RCC1L RCN1 RCN2 RFC1 RFC2 RFC3 RFC4 RHOT2 RIBC2 RIF1 RMP64 RNH1 RPIA RPL10 RPL10A RPL11 RPL12 RPL13 RPL13A RPL14 RPL15 RPL17 RPL18 RPL18A RPL19 RPL21 RPL22 RPL22L1 RPL23 RPL23A RPL24 RPL26 RPL27 RPL27A RPL28 RPL3 RPL30 RPL31 RPL32 RPL34 RPL35 RPL35A RPL36 RPL36A RPL37A RPL38 RPL39 RPL4 RPL5 RPL6 RPL7 RPL7A RPL8 RPL9 RPLP0 RPLP2 RPN1 RPN2 RPS11 RPS13 RPS14 RPS15 RPS15A RPS16 RPS17 RPS18 RPS19 RPS2 RPS20 RPS23 RPS24 RPS25 RPS27 RPS27A RPS3 RPS3A RPS4X RPS6 RPS7 RPS8 RPS9 RPUSD3 RRBP1 RRP12 RRP15 RRP1B RRS1 RSAD1 RSL1D1 RTCB RUVBL1 RUVBL2 SARS2 SART1 SCAF8 SCRIB SDHA SDHB SEC61A1 SEC61B SELENOO SERPINB12 SF3A1 SF3B2 SF3B3 SF3B4 SHMT2 SIRT3 SKP1 SLC1A5 SLC25A13 SLC25A3 SLC25A5 SLIRP SMC3 SMCHD1 SMYD1 SNRNP200 SNRPA SNRPA1 SNRPB SNRPD3 SNW1 SRP14 SRPK1 SRPK2 SRSF1 SRSF10 SRSF11 SRSF2 SRSF3 SRSF4 SRSF5 SRSF7 SRSF9 SSBP1 SSR1 SSR3 SSR4 STAU1 STK32C STOML2 STT3A SUCLA2 SUCLG1 SUCLG2 SURF6 SYNCRIP TACO1 TADA2B TAMM41 TARS2 TCOF1 TCP1 TEP1 TEX10 TFB1M TFB2M TFG THNSL1 THRAP3 TIMM23B TIMM44 TIMM50 TMCO1 TMEM160 TMEM33 TMEM70 TMLHE TMPO TMPRSS7 TOP3A TP53 TPM3 TPR TRA2A TRAF4 TRAP1 TRIM28 TRMT1 TRMT10C TRMT11 TRMT112 TRMT1L TRMT61B TRO TSFM TSLIG3A TSLIG3B TST TUFM TXN2 TXNDC5 TXNRD1 U2AF2 U2SURP UBAP2L UBR5 UNG UQCC1 UQCC2 UQCRC1 UQCRFS1 USP7 UTP14A VARS2 VIM VN1R2 VWA8 WDR3 WDR6 WDR82 XPNPEP3 XPOT XRCC6 XRN2 YARS2 YME1L1 YTHDC2 YWHAE ZCCHC8 ZER1 ZNF346 ZNF638 ZYG11B

Column: 44319_2023_12_MOESM4_ESM.xlsx-Sheet1-Unnamed_1
Genes (88): ACO2 ACSF3 ADO ALAS1 ALDOC ALKBH7 ARG2 ARID5B ATPAF1 ATPAF2 BCKDK CARS2 COX5B CRAT CUTA D2HGDH DGUOK DHTKD1 ECHS1 ECI1 FARP1 FBN2 FBXO21 FH FMNL2 GLRX5 GSR GUCD1 HADH HAGH HSPE1 ISCA1 ISCU IVD KCNS1 LOC102724023 LYRM7 MACROD1 ME2 METAP1D MGME1 MLYCD MMAB MMUT MSRB2 MTERF4 NADK2 NDUFA2 NDUFAF5 NDUFAF7 NDUFS6 NFU1 NINL NIPSNAP3A NME1 NME2 NME3 NME5 NOA1 NT5DC3 NUDT19 PCNP PDPR PDSS1 PDSS2 PGAM5 PHYH PITRM1 PNPT1 PPIF PREPL QRSL1 RCC1L SARS2 SIRT3 SMCHD1 SMYD1 TFG TRMT1 TRMT61B TSFM TST TXN2 TXNRD1 UQCC2 VARS2 ZER1 ZYG11B

Column: 44319_2023_12_MOESM5_ESM.xlsx-Sheet1-Unnamed_1
Genes (2427): AAAS AAK1 AARS2 AASDHPPT AASS ABCA2 ABCA3 ABCB10 ABCB7 ABCC1 ABCD3 ABCE1 ABCF1 ABCF2 ABCF3 ABHD10 ABHD12 ABI1 ABL2 ABRAXAS2 ABT1 ACAA2 ACACA ACACB ACAD10 ACAD11 ACAD8 ACAD9 ACADL ACADM ACADS ACADSB ACADVL ACAT1 ACLY ACO2 ACOT1 ACOT8 ACOT9 ACP1 ACSF2 ACSF3 ACSL3 ACSL4 ACSM2A ACTB ACTBL2 ACTC1 ACTL6A ACTR10 ACTR1A ACTR1B ACTR2 ACTR3 ADAR ADD1 ADD3 ADGRL2 AFDN AFG1L AFG3L2 AFTPH AGFG1 AGK AGO1 AGO2 AGPAT4 AGPS AGTPBP1 AHCTF1 AHCY AHCYL1 AHNAK AHNAK2 AHSA1 AIFM1 AIMP1 AIMP2 AK3 AK4 AKAP1 AKAP10 AKAP11 AKAP12 AKAP8 AKAP8L AKR7A2 ALAS1 ALB ALDH18A1 ALDH1A2 ALDH1B1 ALDH1L2 ALDH2 ALDH3A2 ALDH4A1 ALDH5A1 ALDH6A1 ALDH7A1 ALDH9A1 ALDOA ALG1 ALG10 ALG6 ALKBH1 ALKBH5 ALMS1 ALOX15 ALYREF AMBRA1 AMER1 AMOT AMOTL1 AMOTL2 AMPD2 ANAPC1 ANAPC5 ANGPTL1 ANKHD1 ANKLE2 ANKRD17 ANKRD27 ANKRD28 ANKRD30A ANKRD30B ANKS1A ANKZF1 ANP32E AP1G1 AP2A1 AP2A2 AP2B1 AP2M1 AP3B1 AP3B2 AP3D1 AP3M1 AP3M2 AP3S1 AP3S2 AP4B1 AP4E1 AP4M1 AP4S1 APBB1 APC APMAP APP AQR ARAF ARCN1 ARF3 ARF4 ARF5 ARF6 ARFGAP1 ARFGAP2 ARFGEF1 ARG2 ARHGAP35 ARHGEF2 ARHGEF6 ARHGEF7 ARL1 ARL10 ARL13B ARL2 ARL8B ARMC6 ARMC8 ARMCX3 ARNT ARPC3 ARPC4 ARPC5L ARX ASCC1 ASCC2 ASCC3 ASMTL ASNS ASPH ATAD3A ATAD3B ATG2B ATG9A ATL3 ATM ATP1A1 ATP1B1 ATP1B3 ATP2A2 ATP2B1 ATP2B4 ATP2C1 ATP5F1A ATP5F1B ATP5F1C ATP5F1D ATP5F1E ATP5IF1 ATP5MC3 ATP5ME ATP5MF ATP5MG ATP5MK ATP5PB ATP5PD ATP5PF ATP5PO ATP6V0D1 ATP6V1A ATP6V1B1 ATP6V1H ATP7A ATPAF1 ATPAF2 ATR ATXN10 ATXN2 ATXN2L AUH AUP1 AURKB B3GAT3 BABAM1 BABAM2 BAG2 BAG5 BAG6 BAX BBS1 BCAS2 BCAS3 BCCIP BCKDHA BCKDHB BCKDK BCLAF1 BCOR BCR BCS1L BECN1 BICD1 BIRC6 BLM BLTP3B BOD1L1 BPNT1 BRCA2 BRCC3 BRI3BP BRIX1 BRPF3 BSG BTRC BUB1B BUB3 BUD13 BUD23 BYSL BZW1 C10orf88 C11orf98 C1QBP C1orf35 C2orf42 C5orf15 C6orf120 CABIN1 CACYBP CAD CALM2 CALU CAMK2B CAMSAP2 CAND1 CAND2 CANX CAP1 CAPN1 CAPRIN1 CAPZA1 CAPZA2 CAPZB CARD10 CARS2 CBR4 CBS CBX3 CC2D1A CCAR1 CCAR2 CCDC102A CCDC138 CCDC22 CCDC47 CCDC51 CCDC6 CCDC85C CCDC86 CCDC88A CCNB1 CCNK CCNT1 CCP110 CCT2 CCT3 CCT4 CCT5 CCT6A CCT6B CCT7 CCT8 CD2AP CD2BP2 CDC123 CDC16 CDC20 CDC37 CDC42 CDC42EP1 CDC45 CDC5L CDC7 CDC73 CDIPT CDK1 CDK11B CDK12 CDK13 CDK17 CDK2 CDK4 CDK5RAP1 CDK5RAP2 CDK9 CDKAL1 CDKN2A CDKN2AIP CDS2 CEBPZ CEP170 CEP350 CEP43 CEP55 CEP78 CEP97 CEPT1 CERS2 CFAP410 CHCHD1 CHCHD6 CHD1L CHD4 CHDH CHERP CHMP2B CHTF18 CHTOP CHUK CIAO2B CIP2A CIRBP CIT CKAP2 CKAP4 CKAP5 CKB CKMT1A CLASP2 CLINT1 CLN6 CLNS1A CLPB CLPP CLPX CLTC CLUH CLYBL CMC1 CMSS1 CMTR1 CNIH4 CNOT1 CNOT10 CNOT11 CNOT12 CNOT2 CNOT3 CNOT7 CNOT8 CNOT9 CNP COA3 COASY COG1 COG2 COG3 COG4 COG5 COG6 COG7 COG8 COMMD4 COMMD6 COMT COPA COPB1 COPB2 COPE COPG1 COPG2 COPS2 COPS3 COPS4 COPS8 COQ10B COQ5 COQ6 COQ8A COQ8B COQ9 CORO1C CORO7 COX15 COX4I1 COX5A COX5B COX6C COX7A2 COXFA4 CPNE1 CPOX CPS1 CPSF1 CPSF2 CPSF3 CPSF4 CPSF6 CPSF7 CPT2 CPVL CRAT CREBBP CRNKL1 CRYBG3 CS CSDE1 CSE1L CSNK1A1 CSNK1E CSNK2A1 CSNK2A2 CSNK2B CSTF1 CSTF2 CSTF2T CSTF3 CTBP1 CTNNA1 CTNNB1 CTNND1 CTPS1 CTPS2 CTR9 CTSB CTTN CTTNBP2NL CTU2 CUL1 CUL4B CUX1 CWF19L1 CYB561D2 CYC1 CYFIP1 CYFIP2 CYLD D2HGDH DAP3 DARS1 DARS2 DAZAP1 DBNL DBR1 DBT DCAF1 DCAF10 DCAF7 DCLRE1A DCP1A DCTN1 DCTN2 DCTN4 DCXR DDB1 DDHD1 DDOST DDX1 DDX10 DDX17 DDX18 DDX19B DDX20 DDX21 DDX23 DDX24 DDX28 DDX39A DDX39B DDX3X DDX41 DDX42 DDX46 DDX47 DDX49 DDX5 DDX50 DDX51 DDX54 DDX55 DDX56 DDX6 DECR1 DEK DENND6A DEPDC7 DGKE DGUOK DHCR24 DHCR7 DHRS2 DHRS4 DHRS7B DHTKD1 DHX15 DHX16 DHX29 DHX30 DHX33 DHX35 DHX36 DHX37 DHX38 DHX40 DHX57 DHX9 DIAPH1 DIAPH2 DIAPH3 DICER1 DIMT1 DIS3 DIS3L DKC1 DLAT DLD DLG1 DLG5 DLST DNAAF10 DNAJA1 DNAJA2 DNAJA3 DNAJB1 DNAJB11 DNAJB12 DNAJB6 DNAJC10 DNAJC13 DNAJC2 DNAJC30 DNAJC7 DNAJC8 DNAJC9 DNLZ DNM1L DNPEP DOCK6 DOCK7 DPM1 DPM3 DPYSL2 DPYSL4 DRG1 DSG4 DSP DTD1 DTL DUS2 DUSP11 DUT DVL2 DVL3 DYNC1H1 DYNC1I2 DYNC1LI1 DYNC2I2 DYNC2LI1 DYNLL1 DYNLL2 DYNLRB2 DYNLT1 EARS2 EBNA1BP2 EBP ECD ECH1 ECHDC1 ECHS1 ECI1 ECI2 ECPAS ECSIT ECT2 EDC3 EDC4 EEF2 EFHD2 EFTUD2 EHD1 EIF2A EIF2AK2 EIF2S1 EIF2S2 EIF2S3 EIF3A EIF3B EIF3CL EIF3D EIF3E EIF3F EIF3G EIF3H EIF3I EIF3K EIF3L EIF3M EIF4A1 EIF4A2 EIF4B EIF4E2 EIF4G1 EIF4G2 EIF4G3 EIF5B ELAC2 ELAVL1 ELOB ELOC ELP1 ELP3 ELP5 ELP6 EMC2 EMD EMG1 EMILIN2 EMX1 ENAH ENO1 ENSA ENY2 EPB41L2 EPHB2 EPRS1 EPS15L1 ERAL1 ERC1 ERCC2 ERCC4 ERCC5 ERCC6L ERH ERLIN1 ERLIN2 ESF1 ESPL1 ESYT1 ESYT2 ETF1 ETFA ETFB EWSR1 EXOC1 EXOC4 EXOC6 EXOSC1 EXOSC10 EXOSC2 EXOSC3 EXOSC6 EXOSC7 EXOSC8 EXOSC9 EZR FAF2 FAHD1 FAHD2A FAHD2B FAM114A2 FAM120A FAM162A FAM185A FAM222B FAM50A FAM91A1 FANCD2 FANCI FAR1 FARP1 FARS2 FARSA FARSB FASN FASTKD1 FASTKD2 FASTKD3 FASTKD4 FASTKD5 FAU FBL FBXL12 FBXO21 FBXO3 FBXW8 FDXR FECH FEM1B FEN1 FER FERMT2 FH FHL1 FIP1L1 FKBP7 FKBP8 FLAD1 FLII FLNA FLNB FLNC FLOT2 FLVCR1 FOXK1 FOXRED1 FOXRED2 FPGS FRMPD3 FTH1 FTSJ1 FTSJ3 FUCA2 FUS FUT1 FXR1 FYCO1 G3BP1 G3BP2 GADD45GIP1 GAK GALK1 GANAB GAPDH GAPVD1 GAR1 GART GAS2L1 GATAD2B GATB GATC GBF1 GCAT GCDH GCFC2 GCN1 GEMIN4 GEMIN5 GEMIN6 GFM1 GFM2 GFPT1 GGCX GGT7 GID8 GIGYF2 GIT1 GK GLDC GLG1 GLO1 GLRX5 GLS GLT8D1 GLUD1 GLUL GLYR1 GMDS GMEB1 GMPPB GNAS GNE GNL2 GNL3 GNL3L GOLGA3 GOLGA5 GOT2 GP5 GPAT3 GPAT4 GPATCH4 GPATCH8 GPC3 GPC4 GPN3 GPRASP2 GPRIN1 GPT2 GPX1 GPX4 GPX8 GRAMD1A GRHPR GRPEL1 GRPEL2 GRSF1 GRWD1 GSK3B GSPT1 GSTK1 GTF2B GTF2E1 GTF2E2 GTF2F1 GTF2H2 GTF2H3 GTF2I GTF3C1 GTF3C3 GTF3C4 GTF3C5 GTPBP1 GTPBP10 GTPBP3 GTPBP4 GTPBP6 GUF1 GYS1 GZF1 H1-10 H2AX H2AZ1 HACD2 HACD3 HACL2 HADH HADHA HADHB HARS2 HAS1 HAT1 HAUS1 HAUS2 HAUS3 HAUS4 HAUS5 HAUS6 HAUS7 HAX1 HBS1L HCFC1 HCLS1 HDAC1 HDAC2 HDAC6 HDHD5 HDLBP HEATR1 HEATR5B HELLS HELZ HEMK1 HERC2 HEXIM1 HGH1 HIBADH HIBCH HINT2 HK1 HK2 HLA-C HLTF HM13 HMCES HMMR HMOX1 HNRNPC HNRNPD HNRNPDL HNRNPF HNRNPH1 HNRNPH2 HNRNPH3 HNRNPK HNRNPL HNRNPLL HNRNPM HNRNPR HNRNPU HNRNPUL1 HNRNPUL2 HOOK1 HPRT1 HPS6 HSD17B10 HSD17B12 HSD17B4 HSD17B8 HSDL2 HSP90B1 HSPE1 HSPH1 HTATSF1 HUWE1 IARS1 IARS2 IBA57 ICMT IDE IDH2 IDH3A IDH3B IDH3G IFIT5 IFRD1 IFRD2 IFT27 IFT54 IFT56 IFT74 IGBP1 IGF2BP1 IGF2BP2 IGF2BP3 IK IKBKB IL7 ILF2 ILF3 ILK IMMT IMPDH2 INPP4A INPP5B INTS1 INTS13 INTS2 INTS6 IPO13 IPO4 IPO5 IPO7 IPO8 IPO9 IQGAP1 IQGAP3 IRAK1 IRS4 ISCA1 ISY1 ITSN1 IVD JMY KANK1 KARS1 KATNA1 KATNB1 KBTBD7 KDM3A KDM3B KEAP1 KHDC4 KHDRBS1 KHSRP KIAA0930 KIF11 KIF13B KIF16B KIF20B KIF23 KIF2A KIF3A KIF4A KIF5B KIFC1 KIZ KLC1 KLC2 KLHL13 KMT2D KNL1 KNTC1 KPNB1 KRI1 KRR1 KYAT3 L2HGDH L3MBTL2 LAGE3 LAMP2 LAMTOR2 LAP3 LARP1 LARP4 LARP4B LARP7 LARS1 LARS2 LAS1L LBR LDHA LDHB LEKR1 LEO1 LETM1 LGALS3BP LGMN LIAS LIFR LLGL1 LMNB1 LMNB2 LOC102724023 LONP1 LPCAT1 LPGAT1 LRBA LRCH2 LRCH3 LRCH4 LRPPRC LRRC1 LRRC40 LRRC59 LRRC8D LRRFIP1 LSG1 LSM11 LSM12 LSM14A LSM14B LSM3 LSM4 LSM6 LSM7 LTN1 LTV1 LUC7L LUC7L2 LUC7L3 LUZP1 LYAR LYPLAL1 LYRM4 LYRM7 LZTFL1 MAD2L1 MADD MAEA MAGED1 MAGED2 MAGT1 MAIP1 MALSU1 MAP1B MAP1S MAP2K1 MAP2K7 MAP3K21 MAP3K7 MAP4 MAP7D2 MAP7D3 MARCKS MARK2 MARK3 MARS2 MAST1 MASTL MAT2A MATR3 MAVS MAZ MBNL1 MBNL3 MCAT MCC MCCC1 MCCC2 MCM3 MCM3AP MCM4 MCM7 MCMBP MCU MDC1 MDH2 MDN1 ME2 MED14 MED15 MED16 MED20 MED23 MELK MEN1 METAP2 METTL15 METTL17 METTL8 MEX3A MEX3C MFAP1 MGA MGAT4B MGME1 MGST1 MGST2 MID1IP1 MIEF1 MIF MIOS MIPEP MIS18A MKI67 MKLN1 MLEC MLF2 MLH1 MLKL MLLT11 MMAB MMADHC MMS19 MMUT MOB4 MOCS1 MOGS MON2 MOV10 MPC2 MPLKIP MPST MRE11 MRM2 MRM3 MRRF MRS2 MSH2 MSH6 MSI1 MSI2 MSMO1 MSRB2 MSTO1 MT-ATP6 MT-CO2 MT-ND1 MT-ND4 MT-ND5 MTA1 MTA2 MTDH MTERF3 MTERF4 MTFR1 MTFR2 MTG2 MTHFD1 MTHFD1L MTHFD2 MTIF2 MTNAP1 MTO1 MTPAP MTR MTREX MTRF1 MTRF1L MTRR MTX1 MUC3A MYBBP1A MYG1 MYH9 MYL12B MYL6 MYO6 N4BP2L2 NAA10 NAA30 NACA NADK2 NAE1 NAF1 NAP1L1 NAP1L4 NAPA NARS1 NARS2 NASP NAT10 NAXD NAXE NBAS NBR1 NCAPD2 NCAPG NCAPG2 NCAPH NCBP1 NCBP3 NCDN NCK1 NCKAP1 NCLN NDUFA10 NDUFA11 NDUFA12 NDUFA13 NDUFA2 NDUFA3 NDUFA5 NDUFA6 NDUFA7 NDUFA8 NDUFA9 NDUFAB1 NDUFAF1 NDUFAF2 NDUFAF3 NDUFAF4 NDUFAF5 NDUFAF7 NDUFB1 NDUFB10 NDUFB11 NDUFB2 NDUFB3 NDUFB4 NDUFB5 NDUFB6 NDUFB7 NDUFB8 NDUFB9 NDUFC2 NDUFS1 NDUFS2 NDUFS3 NDUFS4 NDUFS5 NDUFS6 NDUFS7 NDUFS8 NDUFV1 NDUFV2 NDUFV3 NEK1 NEK6 NEK9 NELFB NEMP1 NF1 NFS1 NFU1 NFXL1 NGRN NHP2 NIPSNAP1 NIPSNAP2 NKAP NKIRAS2 NKRF NLN NLRP13 NLRX1 NME1 NME2 NME3 NME5 NMNAT3 NNT NOA1 NOB1 NOC4L NOCT NOL10 NOL6 NOLC1 NOM1 NOMO2 NONO NOP14 NOP16 NOP2 NOP56 NOP58 NOSIP NPC1 NPEPPS NPIPB15 NPM1 NPM3 NPTN NR3C1 NRBP1 NRDC NSA2 NSF NSRP1 NSUN2 NSUN4 NSUN5 NT5DC2 NT5DC3 NTPCR NUBP1 NUBP2 NUBPL NUCLEOLIN NUDC NUDT12 NUDT19 NUDT21 NUDT5 NUDT8 NUFIP2 NUMA1 NUMB NUP107 NUP133 NUP153 NUP155 NUP160 NUP188 NUP205 NUP210 NUP214 NUP37 NUP43 NUP50 NUP54 NUP62 NUP85 NUP88 NUP93 NUP98 NUSAP1 NXF1 NXN OAT OBI1 OBSL1 OCIAD1 OCRL ODR4 OGA OGDH OGDHL OGT OIP5 OPA1 ORC2 ORC3 OSBPL3 OSBPL8 OSGEP OSGEPL1 OXA1L OXCT1 OXNAD1 OXSM P3H1 P4HB PA2G4 PABPC1 PABPC4 PABPN1 PAICS PAK2 PAM16 PANK4 PARL PARP1 PARS2 PATL1 PAWR PAXBP1 PC PCBP1 PCBP2 PCCA PCCB PCID2 PCK2 PCMT1 PCNA PCNP PDCD11 PDCD2 PDCD2L PDCD5 PDCL PDCL3 PDE12 PDHA1 PDHB PDHX PDIA6 PDK1 PDK2 PDK3 PDLIM1 PDLIM5 PDP1 PDP2 PDPR PDS5B PDSS2 PDXDC1 PELO PES1 PET100 PEX1 PEX14 PEX19 PEX3 PFDN1 PFDN2 PFDN6 PFKFB2 PFKFB3 PFKL PFKM PFKP PFN1 PGAM1 PGAM5 PGRMC1 PGS1 PHAX PHB1 PHB2 PHF5A PHF6 PHF8 PHGDH PHKA1 PHKG2 PHYH PI4KA PI4KB PICALM PIGT PIH1D1 PIK3C2A PIK3R4 PIKFYVE PIP4P1 PIP5K1A PITRM1 PJA2 PKM PKN1 PKN2 PLAA PLCB3 PLCH1 PLEKHA5 PLK1 PLRG1 PLS3 PLXNB3 PMF1 PMPCA PMPCB PMS1 PNO1 PNP PNPLA4 PNPLA6 PNPLA8 PNPT1 POLA1 POLA2 POLD1 POLD2 POLD3 POLDIP2 POLDIP3 POLE POLG POLR1A POLR1C POLR1E POLR2A POLR2B POLR2C POLR2D POLR2E POLR2G POLR2H POLR2L POLR3A POLR3B POLR3C POLR3G POLRMT POM121L2 POP1 POP7 PPA1 PPA2 PPAN PPAT PPHLN1 PPIA PPIB PPIE PPIH PPIL2 PPIL4 PPM1F PPM1G PPM1N PPOX PPP1CA PPP1CB PPP1CC PPP1R10 PPP1R12A PPP1R15B PPP1R7 PPP2CB PPP2R1A PPP2R1B PPP2R2A PPP2R3C PPP4C PPP6C PPP6R2 PPP6R3 PPT1 PPTC7 PQBP1 PRAMEF12 PRC1 PRDX1 PRDX2 PRDX3 PRDX4 PRDX5 PRDX6 PREB PREPL PRIM2 PRKAG1 PRKAR1A PRKAR2A PRKCI PRKDC PRMT1 PRMT3 PRMT5 PRMT9 PRORP PRPF19 PRPF3 PRPF31 PRPF38A PRPF4 PRPF40A PRPF6 PRPF8 PRPS1L1 PRRC2A PRRC2C PSMA4 PSMA5 PSMA6 PSMA7 PSMB1 PSMB2 PSMB5 PSMC1 PSMC2 PSMC3 PSMC4 PSMC5 PSMC6 PSMD1 PSMD10 PSMD11 PSMD13 PSMD14 PSMD2 PSMD3 PSMD6 PSMD8 PSME3 PSME3IP1 PTBP1 PTCD1 PTCD3 PTDSS2 PTGES2 PTGR3 PTPMT1 PTPN1 PTPN23 PUF60 PUM1 PURA PURB PUS1 PYCR1 PYCR2 PYCR3 PYGL PYM1 QKI QPCTL QRSL1 QSOX2 QTRT1 QTRT2 RAB10 RAB11B RAB11FIP1 RAB11FIP5 RAB13 RAB18 RAB1A RAB27A RAB28 RAB29 RAB32 RAB39A RAB3GAP1 RAB3GAP2 RAB6A RAB8A RABGAP1 RABIF RABL3 RABL6 RACGAP1 RACK1 RAD18 RAD50 RAD51 RAD51C RAD54L RADX RAE1 RAF1 RALA RALGAPB RAN RANBP1 RANBP2 RANBP6 RANBP9 RANGAP1 RAP2C RARS1 RARS2 RBBP4 RBBP5 RBBP6 RBBP7 RBFA RBM10 RBM14 RBM15 RBM17 RBM22 RBM23 RBM25 RBM26 RBM3 RBM39 RBM42 RBM6 RBM7 RBMX RBMX2 RCC1L RCC2 RCCD1 RCE1 RCN1 RCN2 RCOR3 RELCH RFC1 RFC2 RFC3 RFC4 RFC5 RFT1 RHBDD2 RHEB RHOT1 RHOT2 RICTOR RING1 RIOK1 RIOK2 RIOK3 RIOX2 RMND1 RNASEH2C RNF123 RNF2 RNF214 RNH1 RNMT RNPS1 RO60 ROCK2 RPA1 RPA2 RPA3 RPAP2 RPAP3 RPIA RPL10 RPL10A RPL11 RPL12 RPL13 RPL13A RPL14 RPL15 RPL17 RPL18 RPL18A RPL19 RPL21 RPL22 RPL22L1 RPL23 RPL23A RPL24 RPL26 RPL27 RPL27A RPL28 RPL29 RPL3 RPL30 RPL31 RPL32 RPL34 RPL35 RPL35A RPL36 RPL36A RPL36AL RPL37A RPL38 RPL39 RPL3L RPL4 RPL5 RPL6 RPL7 RPL7A RPL8 RPL9 RPLP0 RPLP1 RPLP2 RPN1 RPN2 RPP25L RPP30 RPP38 RPP40 RPRD2 RPS10 RPS11 RPS12 RPS13 RPS14 RPS15 RPS15A RPS16 RPS17 RPS18 RPS19 RPS2 RPS20 RPS21 RPS23 RPS24 RPS25 RPS26 RPS27 RPS27A RPS27L RPS28 RPS29 RPS3 RPS3A RPS4X RPS5 RPS6 RPS7 RPS8 RPS9 RPSA RPTOR RPUSD3 RRBP1 RRM2 RRP1 RRP12 RRP15 RRP1B RRP9 RSAD1 RSL1D1 RSRC2 RTCA RTCB RTL8C RTN4 RTN4IP1 RTRAF RUFY1 RUSF1 RUVBL1 RUVBL2 SACK1C SACK1D SACK1G SAE1 SALL2 SAMHD1 SAMM50 SAP30 SAPCD2 SARS2 SART1 SART3 SBF1 SBNO1 SCAF4 SCAF8 SCAMP2 SCAMP3 SCCPDH SCD SCFD1 SCO1 SCO2 SCRIB SCYL1 SCYL2 SDC2 SDE2 SDF2 SDF2L1 SDF4 SDHA SDHAF2 SDHAF3 SDHAF4 SDHB SDHD SEC13 SEC16A SEC22B SEC23A SEC23IP SEC24B SEC31A SEC61A1 SEC61B SEC63 SEH1L SELENOH SERBP1 SERPINH1 SET SETD2 SETDB1 SF1 SF3A1 SF3A2 SF3A3 SF3B1 SF3B2 SF3B3 SF3B4 SF3B5 SF3B6 SFPQ SFXN1 SFXN4 SGPL1 SGSM3 SH3BP4 SH3GL1 SH3PXD2A SHC1 SHCBP1 SHKBP1 SHMT2 SHTN1 SIGMAR1 SIK3 SIRT1 SIRT3 SKA1 SKA2 SKA3 SKIC2 SKIC3 SKIC8 SKP1 SLBP SLC16A1 SLC1A3 SLC1A5 SLC25A1 SLC25A10 SLC25A11 SLC25A12 SLC25A13 SLC25A17 SLC25A19 SLC25A21 SLC25A22 SLC25A25 SLC25A29 SLC25A3 SLC25A33 SLC25A5 SLC25A6 SLC27A4 SLC30A1 SLC30A5 SLC30A7 SLC30A9 SLC35E1 SLC38A1 SLC3A2 SLC4A1AP SLC4A4 SLC4A7 SLC6A15 SLC7A5 SLIRP SLK SMAP2 SMARCB1 SMARCC1 SMARCC2 SMARCE1 SMC1A SMC2 SMC3 SMC4 SMCO1 SMG1 SMG9 SMNDC1 SMPD4 SMU1 SNAP47 SNAPIN SND1 SNRNP200 SNRNP40 SNRNP70 SNRPA SNRPA1 SNRPB SNRPB2 SNRPC SNRPD1 SNRPD2 SNRPD3 SNRPE SNRPF SNTB2 SNU13 SNW1 SNX1 SNX18 SNX2 SNX5 SNX6 SNX9 SOCS2 SORBS1 SP9 SPAG5 SPAG9 SPART SPATA2 SPATA2L SPATS2L SPDL1 SPNS1 SPRYD4 SPRYD7 SPTAN1 SPTBN1 SPTLC1 SQSTM1 SRCAP SRP14 SRP54 SRP68 SRP72 SRP9 SRPK1 SRPRA SRPRB SRR SRRM1 SRRM2 SRRT SRSF1 SRSF10 SRSF2 SRSF3 SRSF5 SRSF6 SRSF7 SRSF9 SSB SSBP1 SSR1 SSR3 SSR4 SSRP1 ST13 STAM STARD3NL STAT3 STAU1 STIL STIM1 STIM2 STIP1 STK3 STK33 STK38 STK4 STMN1 STOML2 STRAP STRBP STRIP1 STRN STRN3 STRN4 STT3A STT3B STUB1 STX12 STX17 STX18 STX7 SUB1 SUCLA2 SUCLG1 SUCLG2 SUGCT SUGP2 SUGT1 SUMO1 SUPT5H SUPV3L1 SURF4 SYAP1 SYMPK SYNCRIP SYNE2 SYNJ2 SYNRG SYTL4 TAB1 TACC3 TACO1 TAF15 TAF6L TAGLN2 TANGO6 TANK TARDBP TARS1 TARS2 TBC1D15 TBC1D5 TBC1D9 TBK1 TBL1XR1 TBL2 TCAF1 TCAIM TCEAL4 TCERG1 TCF12 TCF20 TCF25 TCOF1 TCP1 TDP2 TECR TEFM TELO2 TES TFAM TFB1M TFB2M TFG TFIP11 TFRC TGS1 THADA THAP11 THAP9 THEM4 THEM6 THG1L THNSL1 THOC2 THRAP3 THUMPD3 TIMM13 TIMM21 TIMM23B TIMM44 TIMM50 TIMM8A TIMM8B TIPRL TJP1 TJP2 TKT TLE3 TLN1 TM9SF1 TM9SF3 TMA16 TMCO1 TMED1 TMED10 TMED2 TMED5 TMED9 TMEM109 TMEM160 TMEM164 TMEM165 TMEM177 TMEM209 TMEM263 TMEM33 TMEM41B TMEM43 TMEM65 TMEM70 TMEM97 TMF1 TMLHE TMPO TMX3 TNIP1 TNPO1 TNPO3 TNRC6A TNRC6B TOE1 TOMM22 TOMM40 TOMM70 TOP1 TOP3A TOP3B TOR1AIP1 TOR1AIP2 TOX4 TP53 TP53BP2 TP53RK TPD52L2 TPP1 TPR TPRKB TRA2A TRA2B TRABD TRAP1 TRAPPC3 TRAPPC5 TRIM24 TRIM25 TRIM28 TRIM33 TRIM41 TRIM9 TRIOBP TRIP10 TRIP12 TRIP13 TRIP4 TRMT1 TRMT10C TRMT11 TRMT112 TRMT1L TRMT2A TRMT2B TRMT6 TRMT61B TRMU TRNT1 TRPV4 TRPV6 TRUB1 TRUB2 TSC1 TSC2 TSC22D4 TSFM TSG101 TSLIG3A TSLIG3B TSN TSR1 TSR3 TST TSTD2 TTC1 TTC19 TTC27 TTC28 TTI1 TTK TTLL7 TTN TTPA TUBG1 TUBGCP2 TUFM TWF2 TXLNA TXLNG TXN TXNDC9 TXNRD1 TYK2 U2AF1 U2AF2 U2SURP UBA1 UBAP1 UBAP2 UBAP2L UBE2G2 UBE2I UBE3C UBE4A UBR2 UBR4 UBR5 UCK2 UCKL1 UFD1 UGGT1 UGGT2 UMPS UNC45A UNC45B UNG UPF1 UPF3B UQCC1 UQCC2 UQCC5 UQCR10 UQCRB UQCRC1 UQCRC2 UQCRFS1 URB1 USP1 USP10 USP11 USP12 USP15 USP24 USP34 USP39 USP5 USP7 USP9X UTP18 UTP23 UTP4 UTRN VAC14 VAPA VAPB VARS2 VBP1 VCAN VCP VDAC1 VDAC2 VDAC3 VIM VMP1 VPS26C VPS33A VPS33B VPS37B VPS4A VPS51 VPS52 VTA1 VTN VWA8 WARS2 WASHC2A WASHC5 WASL WBP11 WDCP WDHD1 WDR11 WDR17 WDR33 WDR35 WDR36 WDR45 WDR48 WDR5 WDR6 WDR62 WDR77 WDR82 WDR83 WDR91 WIPI2 WLS WNK1 WNK3 WNT10A WRAP53 WRNIP1 XAB2 XIAP XIRP2 XPNPEP3 XPO1 XPO5 XPOT XRCC3 XRCC5 XRCC6 XRN1 XRN2 YARS2 YBEY YBX1 YBX3 YIF1B YIPF3 YME1L1 YRDC YTHDC2 YTHDF2 YWHAB YWHAE YWHAH YWHAQ YWHAZ ZBBX ZC3H11A ZC3H15 ZC3H18 ZC3H4 ZC3HAV1 ZCCHC3 ZCCHC8 ZDHHC13 ZER1 ZFP91 ZFR ZFYVE1 ZFYVE16 ZNF281 ZNF316 ZNF318 ZNF326 ZNF451 ZNF598 ZNF638 ZNF703 ZNF718 ZNF768 ZNF830 ZNG1F ZNHIT6 ZRANB2 ZW10 ZYX

Column: 44319_2023_12_MOESM6_ESM.xlsx-Sheet1-Unnamed_1
Genes (147): ABHD10 ACADVL ACO2 ACOT1 AK3 AK4 ALAS1 ALDH4A1 ANKRD30A ARG2 ATP5F1E ATP5IF1 ATP5PF ATPAF1 ATPAF2 BCS1L CARS2 CCDC51 CHCHD1 CLPP CLYBL COQ9 COX5B CPSF4 CPT2 DCLRE1A DGUOK DHTKD1 DNLZ DUS2 DUT ECHS1 ECI2 ECSIT EIF3CL FBXO21 FDXR FPGS GADD45GIP1 GATB GATC GLRX5 GRHPR GRPEL2 GSTK1 HADH HIBCH HINT2 HMOX1 HNRNPLL HSPE1 IFRD2 ISCA1 IVD LARS2 LIAS LOC102724023 LSM11 LYRM4 LYRM7 MARCKS MARS2 ME2 METTL15 METTL8 MGME1 MMAB MMUT MOCS1 MPLKIP MSRB2 MTERF3 MTERF4 MTIF2 MTNAP1 MTO1 MTRF1 MTRF1L MYG1 NADK2 NAXD NDUFA12 NDUFA7 NDUFAF1 NDUFAF2 NDUFAF5 NDUFAF7 NDUFB11 NDUFB2 NDUFB3 NDUFB5 NDUFB6 NDUFB7 NDUFB8 NDUFB9 NDUFC2 NDUFS4 NDUFS5 NDUFS6 NFS1 NFU1 NGRN NME1 NME2 NME3 NME5 NNT NT5DC3 OGDHL OXNAD1 OXSM PDK2 PDP2 PDPR PDSS2 PHYH PNPLA8 PNPT1 PRAMEF12 PREPL PRPS1L1 QRSL1 RCC1L SDC2 SDHAF2 SELENOH SET SIRT3 SPRYD4 SUPV3L1 TACO1 TANK TBC1D9 TCAIM TEFM THEM4 TIMM8A TIMM8B TMED2 TRIM41 TRMT61B TRUB2 TSFM UQCC1 VARS2 WARS2 WDR83

Column: 44319_2023_12_MOESM8_ESM.xlsx-Sheet1-Unnamed_1
Genes (438): AARS1 ABR ACACB ACAP2 ACO2 ACTR3B ADD3 ADSS2 AGFG1 AGGF1 AGO3 AKAP13 ALDH16A1 AMPH ANK2 ANKRD13B ANKRD13D ANKRD49 APEX2 APPL1 ARFGAP2 ARFIP2 ARHGAP1 ARHGAP17 ARHGAP35 ARHGAP44 ARHGAP5 ARHGDIA ARHGEF1 ARHGEF6 ARHGEF7 ARID1B ARNT2 ARPC2 ASB8 ASL ATG101 ATG4C ATP6V1B2 ATP6V1D AUNIP BCL10 BCL9L BICD2 BIN3 BLOC1S1 BORCS6 BRD9 BTBD8 C14orf119 C1orf50 C9orf40 CABLES2 CALD1 CAP1 CARMIL1 CARMIL2 CAST CASTOR1 CBL CBR1 CCDC186 CCDC43 CCDC50 CCDC88A CCDC93 CCM2 CCNA2 CCNG1 CDC37L1 CDC42EP2 CDK16 CDR2L CENPH CENPM CEP152 CEP164 CEP350 CFAP210 CHMP7 CHORDC1 CIAO3 CLMN CMTR2 CNOT12 CNOT4 COL7A1 COMMD10 COX7B CPNE8 CSPP1 CSTF3 CTIF CTTNBP2NL CUEDC2 CWC27 DAAM2 DAB2 DBNL DCP1B DCTN3 DEF8 DEPDC7 DHX38 DIABLO DIAPH2 DNAJC6 DOCK1 DPH5 DPYSL3 DRG2 E2F4 EFHC1 EIF3C EIF3J EIF4B ELP6 ENAH EPN2 EPRS1 EPS15 EPS15L1 ETF1 FAM110B FAM117A FAM76B FBXL4 FBXO9 FCHO2 FEM1A FERRY3 FKBP3 FKBP7 FLYWCH2 FNIP1 FOXO1 GABARAPL2 GABPA GARRE1 GCG GEN1 GFAP GGA1 GGA2 GINS4 GIT1 GIT2 GLCCI1 GNPDA1 GOLGA3 GOLGA4 GORAB GPALPP1 GPATCH1 GPSM1 GRB10 GRIA1 GRIP1 GRIPAP1 GSDME H2AC4 HAUS1 HAUS3 HAUS4 HEATR5A HIVEP1 HROB HSBP1 IARS1 ICA1L ILRUN INTS13 ITPKC ITSN1 ITSN2 KATNA1 KCTD3 KHDC4 KIAA0930 KIAA1191 KIAA1217 KIF13A KIF15 KLC2 LASP1 LENG1 LPP LRATD2 LRP8 LRRC45 LRRFIP2 LSM6 LSM7 LTA4H LZTFL1 MAP2K7 MAP3K2 MAP3K7 MAP9 MAPRE1 MED6 MED8 MICAL1 MICALL1 MID1IP1 MLH1 MMACHC MOB1B MPHOSPH9 MRTFB MSN MTBP MTMR10 MTMR8 MVB12B MYL12A NADK NANP NAPA NAPG NBEAL1 NCK1 NCK2 NCOA2 NCOA7 NCOR2 NDC80 NECAP1 NECAP2 NELFE NFKB1 NFKBIE NHERF1 NIT2 NKAPD1 NME1-NME2 NOTCH2 NQO2 NRBF2 NSFL1C NUMBL OGA OSTF1 OTUD1 OTUD7B PAAF1 PABIR1 PACS1 PAFAH1B1 PAK1 PAK2 PAK4 PALLD PAN3 PARD3B PDAP1 PDCD5 PDCL3 PDE6D PDLIM1 PDLIM4 PFDN4 PFDN6 PGAP4 PHAF1 PI4KB PICALM PIK3AP1 PIK3C3 PIM3 PKN1 PLA2G6 PLEKHA7 PLEKHM3 PLEKHO1 PLGRKT PLIN3 PLK4 PPFIA3 PPIE PPIP5K2 PPP1R13B PPP1R13L PPP1R2 PPP4R2 PPP4R3A PRMT7 PRPF18 PRRC1 PRRC2B PSAT1 PSME3IP1 PSMG2 PTAR1 PTPN23 QSER1 QTMAN R3HDM2 R3HDM4 RAB35 RALGPS2 RAPH1 RARS1 RBM12 RBM12B REL RELB RELCH REPS1 RGPD8 RILPL1 RILPL2 RIPK2 RNASEH2B RNASEH2C RNF146 RNF168 RNF216 RPAP2 RUBCN SASS6 SCAI SCAMP1 SCYL2 SEMA6A SEPTIN11 SEPTIN2 SEPTIN6 SEPTIN7 SEPTIN9 SERGEF SGTB SH2B1 SH2D4A SH3GL1 SH3GL2 SH3GL3 SH3GLB2 SH3KBP1 SH3RF3 SHROOM3 SHTN1 SKA3 SLC4A1AP SLK SLU7 SMAP1 SMAP2 SNAPIN SNCA SNCB SNF8 SNRK SNTA1 SNX29 SNX30 SNX6 SNX7 SOWAHC SPAG7 SPAG9 SPC24 SPDL1 SPECC1L SPTBN1 SRFBP1 SRP54 STAM STMN1 STRADA SUGP1 SUPT6H SWAP70 SYAP1 SYK SYNJ2 TAF7 TAF9B TARS1 TBC1D16 TBC1D22A TBC1D23 TBC1D24 TBC1D9 TBCE TCAIM TCF12 TEPSIN THUMPD2 TIPIN TJAP1 TMOD3 TNRC6B TNS3 TOX2 TPD52L2 TRDMT1 TRIP10 TSNAX TSTD2 TTBK2 TWF2 TXNDC9 UAP1 UBA5 UBE3A UBFD1 UBN1 UBR3 UBXN2A UNG USP13 USP35 VARS1 VASP VIPAS39 VPS26C VPS28 VPS33B VPS37A VPS41 WASHC2C WASL WDHD1 WDR44 WIPF1 WIPF2 WNK1 XIAP ZC3H12C ZDHHC8 ZFPM1 ZFPM2 ZFYVE16 ZFYVE19 ZNF827 ZUP1 ZYX

Column: 44319_2023_12_MOESM21_ESM.pdf-1-BCKDHB
Genes (5): ACADM ALDH7A1 GPAM IDI1 SLC25A25

Column: 44319_2023_12_MOESM21_ESM.pdf-2-LDHA
Genes (9): ACADVL BID ECH1 GCAT GPX1 MRPS26 NARS2 NME4 TRAP1

Column: 44319_2023_12_MOESM21_ESM.pdf-3-GLDC
Genes (6): ACADSB ACAT2 CYP27A1 EHHADH HMGCS2 MTHFD1
